Paper: PMC7127974
Gene lists read by software from the paper's tables and supplementary files (Rummagene). Names were converted to human gene symbols, whatever the organism studied; row order is not kept.

Column: v1.xml-Table_1-Gene
Genes (25): RAP1GAP, RASGRP4, RAF1, RAPGEF1, MAPK1, RAPGEF2, MAP2K1, RASGRP3, MAPK3, RAPGEF3, SYNGAP1, SOS2, RASGRP2, RASGRP1, MAP2K2, RASGRF2, RAPGEF6, RASGRF1, SOS1, RAPGEF5, RASA1, RAPGEF4, ARAF, BRAF, RAP1GAP2
